Paper: PMC12807897
Gene lists read by software from the paper's tables and supplementary files (Rummagene). Names were converted to human gene symbols, whatever the organism studied; row order is not kept.

Column: Supplementaryfile1.docx-4-Common_name
Genes (98): ABCB1, ABCC1, ABCG2, ACHE, ADORA1, ADORA2A, ADORA3, AHR, AKR1B1, AKT1, ALK, ALOX12, ALOX15, ALOX5, AMY1A, APEX1, APP, AURKB, AVPR2, AXL, BACE1, BCHE, CA1, CA12, CA2, CA4, CA6, CA7, CA9, CAMK2B, CDK1, CDK2, CDK6, CSNK2A1, CXCR1, CYP19A1, CYP1A1, CYP1A2, CYP1B1, DAPK1, DRD4, EGFR, ESR1, ESR2, ESRRA, F2, FLT3, GCGR, GLO1, GPR35, GRK6, GSK3B, HSD17B1, HSD17B2, HSP90B1, IGF1R, INSR, KCNA3, KDM4E, KDR, KIT, LCK, MAOA, MAPT, MCL1, MET, MMP2, MMP9, MPG, MYLK, NAE1, NEK2, NEK6, NOS2, NOX4, NUAK1, ODC1, OPRD1, OPRM1, PDE5A, PFKFB3, PIK3CG, PIM1, PKN1, PLA2G2A, PLG, PLK1, PTGS2, PTK2, PTPRS, SLC22A12, SRC, ST6GAL1, SYK, TERT, TOP2A, TYR, XDH

Column: Supplementaryfile1.docx-9-65_proteins
Genes (58): ADAM12, ATG10, ATP1A2, C1orf74, CBLN4, CCNA2, CDA, CEP41, CLMP, CPNE5, CUL4A, DDIT4, DDX20, DRC3, DTNBP1, FAM131B, FAM131C, FAM194C, FXYD7, GALNT3, GPR85, GSTA4, GTF3C6, HABP2, HLCS, IFFO1, IGSF3, KCNAB1, KEAP1, KMT5B, LURAP1L, LZIC, MAGEA9, MAGEC2, MCCC1, NAT9, NRBP1, PABIR1, PC, PCCA, PJA2, PLEKHG5, POLR3E, PPP2R3B, PYHIN1, RFWD3, RNF7, SPN, STAC3, TGM1, TMEM263, TPRA1, TSKU, TSPAN7, UBE2Q2, WNT7B, ZCCHC7, ZNF274

Column: Supplementaryfile1.docx-9-34_proteins
Genes (30): A2ML1, ADPRHL1, AGTR1, AK6, ALDH3B2, ARMCX2, C11orf52, CDK6, DAB1, FAM131C, FOXP4, GRB2, GSTM4, H1-10, IL15, LCK, MAGEE1, NACA2, OR4D10, PPM1M, PPP2R3B, PSMD2, QPCTL, RIPPLY1, SCAMP4, SEC13, SHCBP1, UBE2D4, ZNF333, ZSCAN20

Column: Supplementaryfile1.docx-9-19_proteins
Genes (19): ACACB, AGTR1, CTDSP1, EFHB, ELP5, GOLM2, GPATCH2L, IGIP, INTS4, LRRC57, MAGEA6, PDE9A, PPP2R3B, RAPGEF1, TBL2, TMEM204, TOX4, WNK1, ZNF326
